Paper: PMC9270735 (part 2 of 4)
Gene lists read by software from the paper's tables and supplementary files (Rummagene). Names were converted to human gene symbols, whatever the organism studied; row order is not kept.

Column: 12935_2022_2647_MOESM8_ESM.xlsx-Sheet1-Unnamed_22
Genes (150): POLR3A, ITGA3, GRIN2B, ISYNA1, ACSM3, MGST2, CXCL14, FGFR1, MYL12A, GAMT, MDM2, ARPC3, HSD17B4, RAB23, PLA2G10, DERA, NME4, RXRA, DTX2, CCL25, NRAS, ATP1B4, RAC2, GK2, PLA2G7, TRMT11, B3GAT3, TNFSF11, AHCYL1, MBOAT1, DDX6, ITGA5, ATP1A4, IKBKB, NOS1, PIGX, UGT2B11, GALNT12, MCM6, FAU, BTRC, IFNA21, RBM17, PIP4K2B, CA13, PTH1R, TAF7, ATP12A, SIGLEC1, MDH1, ITGA4, SMS, B4GALT4, DCTN5, DUSP16, AGXT, YKT6, AP4B1, POLD2, PDX1, NT5E, UBE2D4, HLA-E, C9, SMPD2, NFKB1, CBS, ACTN4, RPA4, ABCG2, BCKDHB, SKP1, ALDOC, IL7R, ALG10B, HEXB, IFNA6, AKT1, ADH1C, POLD1, PLA2G2C, ULBP3, ALDH9A1, CASP3, FZD9, FMO2, LAP3, PLA2G5, MT-CO2, CACNA1D, MAPK3, PGM1, STAT5A, PCNA, GNA11, MAPK13, AXIN1, SEMA3G, B4GALT7, MLST8, CYP11B2, PNLIP, GNA13, PAK6, GGCT, PRNP, RAG2, CYP1B1, PYGB, SMAD4, ALDH7A1, ATP6V0D1, TGFA, AKT2, STAM, HACD2, TAS2R1, PSMD2, CYP3A7, OR4N5, HSD11B2, C7, HK2, MAP3K1, ALDH3A2, TUBB3, JAK1, AK1, COX8C, AKT3, UGT2B4, MAPK10, PTK2, UGT1A1, HSPA1B, SOS1, PLA2G2A, BRAF, HMOX1, CYP2C19, MAPK11, WARS2, IL12B, HLA-DQA2, ADRB1, SNCAIP, SEC61A1, IFNA13, NFKBIB, ROCK1

Column: 12935_2022_2647_MOESM8_ESM.xlsx-Sheet1-Unnamed_23
Genes (150): PLA2G2F, OR2L3, ADH4, GRB2, AKT3, BRAF, GAD2, MCM5, CTH, GSTM3, ST3GAL3, MMP9, UBOX5, MT-ATP6, ENPP7, KCNQ1, ACAD8, RB1, CTBP1, ITGB1, HSD11B1, ACTG1, MTAP, ITGA2B, CSNK1A1, ERBB2, RAC3, PIGA, CADM1, FCGR3A, MUS81, INPP5J, IL23A, PYGB, IFNA7, ALDH3B1, RPA4, HMOX2, BAX, PLA2G2D, TACR1, BID, SLC9A3, SNAP23, TNFRSF17, GLUL, HLA-DQB1, ASMT, STT3B, CACNA1E, AP3B1, MGST3, MAP2K2, PFN1, IFNA14, TNFRSF1B, ABCC4, HLA-DPB1, TP53I3, VAV1, PRKX, THY1, MT-CO1, WNT4, RPSA, C9, PRPF38B, IAPP, HSPA2, CHP2, RELN, SRP72, MME, B3GAT2, AVP, UGT2B17, EDNRB, NFKBIA, MAML1, NADK, GTF2H1, AKT1, PSMD3, TPO, APAF1, TGFB2, NME1, RXRA, ITPR3, AOC1, UGT1A1, DLAT, ITGA11, LDHAL6B, TARS3, MDM2, APOA5, CRAT, EXO1, IL12A, AXIN2, KMT5B, TPM2, PIWIL4, HLA-A, ALDH3A2, DCP1A, MAP2K1, DGAT1, ALDH7A1, MAPK13, TCF7, PRKCG, SPP1, MGST1, HEXA, KCNB1, POLD2, PYGM, RBL1, SCIN, AHCYL2, AKR1B1, CYP11B1, NRAS, PTGS2, IQGAP1, HK3, PLA2G6, CASP6, AGMAT, RAPGEF1, ATP1B1, EMD, G6PD, A2M, PSPH, IFNA6, RAG1, AKT2, PRSS3, MSH6, MAPK11, CD79A, GALNT2, NME1-NME2, UGT2A3, CYP2C8, NFKBIB, POLR3G

Column: 12935_2022_2647_MOESM8_ESM.xlsx-Sheet1-Unnamed_24
Genes (147): PLPP1, NFKBIE, NNMT, STAT6, DSC2, HLA-DMB, ZCCHC7, GRIN2C, CYP2B6, TAS2R16, GPLD1, PFN2, LARS1, MGST3, CALML5, LDHAL6B, NODAL, PLA2G2A, UGT1A3, NFKBIA, GLYCTK, SUV39H1, PSMC6, HK1, ECHS1, PRSS2, CTBP2, ADH4, RB1, RASGRP3, MT-CO2, NRAS, IL2, TGFB1, SEMA3F, ADCY4, IFNA7, C8G, CACNA1B, SEPTIN5, RPS16, NOS2, CD3D, POLA2, NR5A2, PAOX, AGXT, B4GALT2, GOT1, NHERF2, HLA-G, WNT9B, ITGA3, KLHL9, PLA2G12B, KIR2DS5, TACR2, OGDHL, PRG2, POLR3B, ACSM4, IL11RA, THOC1, CR1, RPS6KB1, WASF3, IL1A, ACACB, PMAIP1, CTF1, ADIPOR1, RPS6KB2, MAP2K2, SUCLG1, KRAS, DEGS1, ALDH7A1, VAV2, UGT1A4, NIT2, MAN1A2, IFNA16, BET1L, OR4K17, RXRB, EXTL1, LAMP3, PLA2G4A, MT-ATP8, CYP2C9, PRF1, ERBB3, GUCY1A2, CSF2, NTRK1, MT-CO3, PDGFRB, MAT2B, POLE, CTH, STAT5B, PGM1, TOP3A, UCP1, IKBKE, PIKFYVE, INPP5K, PGF, MAPK1, WNT10A, ME2, DDB1, AKT3, C1QB, SKP1, NME2, ARPC2, TAF6L, FMO3, CREB3L2, ARF1, PLA2G2E, ABCC5, MAPK13, CTNNA1, B3GALT2, UGT2B11, SMAD3, IKBKB, ERBIN, GSTM2, GALNT3, ITGA7, AKT2, HLA-DQA1, NEFM, MAP2K1, PLCD3, SRP68, HSD17B6, ITGA11, CSNK1G2, PYGM, HK2, AKT1, CCL14, AK2

Column: 12935_2022_2647_MOESM8_ESM.xlsx-Sheet1-Unnamed_25
Genes (138): SKP2, AKT2, BRAF, TKTL1, FCGR2B, GSTM5, UGT1A10, CD19, DSG2, GTF2F2, TUBB2A, NFKB1, SMAD3, PDX1, OR2L8, NME3, GRB2, GRIA2, MLYCD, COX5B, EXTL2, STX18, GOT1, AXIN2, B3GALT1, AKT3, VARS1, FBXW11, LDHA, ATP6V1F, CLDN20, PIKFYVE, RAB11B, WNT9A, ENO1, COX7B, PLA2G2A, UGT2A3, NCOR2, UBR5, PC, CD3E, SPHK1, C1QA, MAP3K7, RAC3, FTCD, CDK4, UGT2B15, TSC1, PIGC, NRAS, MYC, ATP6V0A4, HLA-DMA, PSMD1, HLA-G, MAT2A, PAK6, CLTCL1, MAPK3, ALDH9A1, ALDH3B2, ALDOA, GADD45A, NEIL3, PRKAG2, ATP5PD, TPM1, CTBP2, RXRG, F12, HK1, ACTG1, CCL15, GSTA3, POLE2, CSNK1E, PIDD1, NUCLEOLIN, PKLR, PLRG1, UBE2G2, ACOX2, PLPP2, PTGS2, MYLK, SYNJ1, ADH5, SMAD1, PIK3R5, AK4, RNASE3, DLD, HLA-DPA1, ITGA5, PYCR1, IFNA8, FLT1, PDPK1, NFKB2, GALNT17, PYGL, PTGS1, VPS37D, ASH1L, PLA2G10, CD81, POLR3C, PRKX, IKBKB, POLR2A, MAPK13, ITGB2, INPP5K, MAP2K2, ALG10, HMGCS2, FCGR2A, LPL, NPY5R, EXOC3, RAD54B, SGPP1, HSD17B7, ADCY3, PPOX, MCM7, UGT2B17, RPL27, GAA, ABCA12, PLA2G12A, TAS2R4, SARDH, FGFR2, LAMC2, AKT1

Column: 12935_2022_2647_MOESM8_ESM.xlsx-Sheet1-Unnamed_26
Genes (141): ITGA2B, HLA-DQA2, NFKBIE, COL5A1, MTR, MAP2K2, MT-CO1, CNOT4, POLR3F, RAC3, IMPA1, CALML5, TPM3, SOS1, KMO, MYL12A, AKT2, RFXANK, PSMC4, PRSS1, TDG, PLA2G4B, PYGL, RPS17, UGT1A1, CTNNA1, GALNT1, HK3, IL1A, NFKB1, POLA2, PLA2G2C, SMAD4, ST8SIA1, PLA2G4A, MS4A1, ASS1, UBE2G1, ADCY2, ULK2, FCGR3A, SMAD3, AMT, SLC1A2, EXTL3, PLTP, PARS2, CACNA1C, UBE3A, IL4, ALDH1B1, CCL28, AKT1, COP1, MDM2, GOSR1, ADH5, MDH2, MAP3K7, CR2, SDHA, NCR1, FTH1, GRIN2D, IFNA10, FGFR1, STAG1, ABL1, SCNN1G, PFKP, PLA2G5, NFKBIA, UGT1A8, CYP2C19, CCDC12, BMP8A, HLA-DPB1, LPCAT3, GTF2F1, ITPR3, UGT2A3, KIR3DL1, ACTN1, PLCD4, CASP5, IL24, ROBO3, GSTA1, CCKAR, AMDHD1, TCF7, CTBP1, CASP3, CTNNBIP1, IKBKE, SEM1, PEX11G, MAPK3, ARNT, NEU4, LAMC1, MYC, EHHADH, DMD, MAPK14, CTSL, TGFA, ABCG1, UGT2B11, ALG11, SETD1B, ARRB2, PDPK1, ALDH4A1, CCL14, LDHA, ALDH9A1, GSTM1, ATP1A1, ADCY3, ERCC1, IKBKB, CYP2A13, STX4, ALDH3A2, PIP5K1A, ALDOC, LDHAL6A, ATP6V0E2, GNAI1, POLR3C, PECAM1, POLD1, F13A1, IL12B, AKT3, COX8C, IQGAP3, C8B, ATP6V0A4, NDUFA2

Column: 12935_2022_2647_MOESM8_ESM.xlsx-Sheet1-Unnamed_27
Genes (134): IRS2, SMAD2, AIRE, POLD1, GTF2E2, STAT5A, FLT3, CDH1, FGF14, DGKQ, TNFRSF1A, HEMK1, SUCLA2, CD22, ITPR3, UGT2B10, ASPA, CASP3, UGT1A7, IMPA2, HCST, WNT9B, BEX3, OR11G2, MAPK1, SMAD4, DVL3, GALT, ITGA7, ACACA, UGT1A4, CANT1, ITPKA, NEFH, CHP2, GPI, ST3GAL2, ACOX3, KIR3DL2, CAD, ADCY3, HMGCS1, TCF7, COL4A6, PCCB, CCKBR, IL12A, DMD, GNAI2, SOS1, SEC61G, DNALI1, MAPK3, PDPK1, DOT1L, GSK3B, PIK3R5, JAM2, MAP2K3, KRAS, TCF7L2, PLK1, CBS, NDUFA3, POLR2D, CYP2C8, IL5, ABCB4, PERP, SPRED1, CAB39, GLA, IFNA17, CUL2, ALDOB, CHDH, PLA2G2F, ALDH18A1, RPL26, SUCLG1, MAPK13, PAFAH1B2, APEX2, JAK1, DAAM2, PRKACA, F11, FCGR2B, MAGOHB, BRAF, ABCB9, SNAP25, ADIPOQ, UGT2A3, AKT2, MARS2, RB1, VPS28, RPS6KA2, TUBA3D, MYC, ALDH3A2, IFNA13, PSMB3, CGA, NCK1, DLAT, PLA2G2A, CACNA2D3, CNOT7, ABL2, RPS6KB2, UGT1A3, MYL6, ADCY1, ALG8, POLR3G, HLA-DPB1, GSTA2, C1QC, HLA-DRB4, POLD2, TOP3B, UGT2B11, IKBKB, HLA-DQA1, ENO1, LAMB2, PSENEN, GNB3, COX7A1, UBE2R2, TFRC, AKT1

Column: 12935_2022_2647_MOESM8_ESM.xlsx-Sheet1-Unnamed_28
Genes (132): HIBCH, GNE, PSMC5, TENT4A, PLA2G12B, SUCLA2, ACER1, SAT1, NFAT5, COP1, PLA2G2D, LCMT1, MDH1, CFTR, PLA2G4A, CHMP2B, NPY1R, RPL24, C8A, RNASEH2A, ST3GAL1, RAC1, COX7A2, ITPA, ALOX12, CD79B, MAT1A, GAD1, CACNA1D, JAG2, TLR5, GRIA1, SMAD4, TKFC, UGT1A1, CYP3A7, PLA2G4E, NDUFA1, POLR2C, ITPKB, JAK2, PTK2, CARS1, RPS6KA3, TAF4B, ACSL5, ETNK2, TNFRSF1A, NSD2, HSPA1A, CD79A, VEGFD, PIK3R5, MTMR7, NCK1, CBS, CALML5, UGT1A4, MAP2K1, ATP6V0A2, PIGR, POLD2, AKT2, LIG3, GSR, IKBKB, MAPK12, HSPA8, MDM2, CASP3, RBX1, OR11L1, VDAC1, IFNA14, CACNA2D3, PIP5K1A, WNT7A, HLA-DRB5, LRP1, ACTG1, ALDH5A1, AMACR, ITGA5, PRKX, ALDH2, IL10, SSBP1, CTLA4, GADD45G, AMPD1, LAMB3, NTSR1, UGT2B7, UGT2B15, ALDH7A1, CYP2C9, PKM, TBL1XR1, PIAS2, AP1B1, ALG2, ITGA11, NCR2, HLA-DQB1, HLA-G, USE1, ATP6V1H, NFATC4, PLA2G5, FGF17, WARS2, GRB2, CD22, ATP1A3, NOD2, MAPK1, ACACB, POLR3B, TCF7L2, ADCY2, ITGB7, MAPK3, RXRA, POLR2L, CFL2, ADH1A, CCL15, CACNA1C, POLR3F, CSNK2A1, PRKACB, SHH

Column: 12935_2022_2647_MOESM8_ESM.xlsx-Sheet1-Unnamed_29
Genes (134): ADCY2, NFKB1, ASS1, CSF2, ILK, FGF16, PEX5, PLA2G4A, GZMB, UROD, CLDN18, BTRC, LEPR, CAB39L, INSR, AKT3, PDGFRB, GOT2, UGT1A3, ATP6V0D1, PLK1, EMD, NAGS, ADCY3, NPY2R, ITGAV, CTSK, SMURF2, B4GALT5, GNG3, EHHADH, OR5P2, PRKX, POLR1H, CACNA1D, PRF1, PIK3R5, IFNA21, ADH1A, MMUT, COX8C, MVB12A, PIP5K1B, TCF7L2, TNFRSF13B, CYP3A7, WNT9A, PFKP, DLD, RELA, FMO5, STX5, EI24, AMPD3, IL2, CYP2C9, DVL2, VDAC2, PRKACG, MAP2K7, FYN, KIT, SUCLG2, PLA2G1B, HLA-DRB1, UGT1A6, ITGB1, MAPK13, EXOSC8, NFATC4, LAMC1, MAP3K7, HDC, VAV2, RFXANK, F13B, AHCYL2, COX4I1, TIRAP, GFUS, ULK2, TRIM37, WNT1, MMP7, RB1, SLC8A1, DGKB, CFL1, IARS1, SEMA6D, STAT5B, HLA-DRB3, MAP2K5, KIR3DL1, POLE, DPAGT1, LPCAT2, MYC, ALDH7A1, STAG2, FLT3LG, YWHAQ, ALDH5A1, RASSF1, ATP1A2, EIF4G2, JAK3, MAP2K1, ABCB1, TAF6, PSMD14, MAPK14, ITPK1, IRS2, NAGK, DNM2, SELL, HLA-DQA1, PLPP1, UGT1A1, SV2C, MAPK3, MT-CO3, GSTA4, PDE3B, MAP2K6, LSM7, RPL29, GSS, CAMK2A, CTH, NUDT2, PLA2G12B, POLR3F

Column: 12935_2022_2647_MOESM8_ESM.xlsx-Sheet1-Unnamed_30
Genes (126): STX4, CHIT1, C1GALT1C1, INPP5J, AMPD2, IFNA6, CYP2C19, ATP6V1E2, UGT1A1, PHKB, HMGCS2, RFC1, UGT1A5, CFL2, CTH, LPAR1, GSK3B, CASP1, APOE, HRAS, CHP2, LAMC2, C6, CPEB1, MYL2, ETS1, C7, ABCC1, PIPOX, CD40LG, CER1, OR5P3, PSMB2, RPL28, TARS2, RPS6, WASF3, FBXW8, RFT1, COL2A1, LAMA4, DAO, SLC11A2, SHC4, TGFB3, CHERP, LCMT2, HLA-G, FLNC, HLA-DQA2, CACNA1C, CREB1, SMURF1, UGT2B4, COX5B, CAMK2B, LLGL1, OGDHL, AKT3, UGT1A10, AKR1B1, SESN2, COX6C, ITGA11, PIK3CA, FAS, PLA2G5, PIP5K1B, PIK3R5, MAPK14, ASNS, FLT4, PLD1, KDR, PRF1, IFNA16, WNT7B, ABCC8, VCAM1, MAPK3, ADCY1, TLR5, APOC3, ASAH1, DGKG, FLT3, NFKB1, TNFRSF1B, VDAC3, GRIA2, GTF2E1, NUMBL, IL13RA2, RHOD, SCNN1B, MAP2K1, PC, IDH3G, NFATC3, RRM1, HLA-DRA, UGT1A3, NFKBIA, UQCRQ, BPGM, RXFP1, GSTA4, EHHADH, SLC8A1, KRAS, CDIPT, SUCLG2, ADCY2, TP53, NTHL1, GPX7, TCF7L2, JAK3, ABL1, MLYCD, C8A, BDH2, PTGS2, PRIM1, ITGB2, RAC1

Column: 12935_2022_2647_MOESM8_ESM.xlsx-Sheet1-Unnamed_31
Genes (129): RFC3, GLO1, HLA-DQA2, TUBB2B, E2F3, RAB11FIP1, RRM2, MAPK3, PAK6, SHC3, IGLL1, CD4, SOS1, NME4, PIK3CB, UBE2J2, ADCY4, ACACA, UBE2E3, SORD, HSPA9, GNAS, ITPR3, RAC1, ACO2, CYP2C19, C7, EGLN2, TNNI3, MCHR1, MAT2A, GSTM4, DOCK2, PCK2, DAO, GNPTAB, EGFR, LLGL2, ITGAV, SEPSECS, GCDH, IFNA7, PLA2G4B, EP300, PLA2G12A, CDS1, ABCD2, CASP1, FASLG, LAMA5, ITGB3, GPX6, DPM3, COL3A1, TAF5, KIR3DL2, CFL1, WNT7A, PIAS1, PLPP2, UGT1A3, NRG2, CR1, MAML2, C8G, ATG4C, RPL27A, CPT1B, FLNA, ATM, EHHADH, STX19, MCM4, MAPK1, TCF7, MAP3K7, HLA-DPA1, MT-ATP6, CYP26B1, SMAD2, ATP6V1H, NRAS, ITGB1, OXCT2, SOCS4, PPAT, LSM8, MUC2, CTNNA1, MAPK12, PLA2G12B, TPO, CACNA1C, PRIM2, INPP4B, NFKBIB, UGT1A8, AKT1, AKR1A1, CARD18, GRIA1, WNT8A, OR6C1, ACOX2, SCNN1A, CAMK2D, NOS1, SETD1A, C5, COX4I1, KRAS, ADCY1, CYP2A6, PSME1, EIF4G1, PLA2G4E, UAP1, MT-CO3, COX15, IFNA17, DMD, RBX1, PHKA2, IL22, MYLK, ACOT8, HIF1A, TRMT11, AMD1

Column: 12935_2022_2647_MOESM8_ESM.xlsx-Sheet1-Unnamed_32
Genes (126): AKT3, C8B, CREB3L3, HLA-DQB1, ITGB2, BDKRB1, PIK3CA, VANGL2, SLC8A3, TUBAL3, TAS2R43, IL12A, MAPK3, LPAR4, ABCB6, SHC3, DYNC2H1, TNFAIP3, ORC6, PCK1, GMPPA, CACNA1F, UBA52, NME5, SMPD1, UQCRQ, GUCY2D, PLA2G4B, KAT2B, ASPA, NFATC4, CSNK2A2, COL4A1, MAP2K1, MTFMT, RENBP, PHKA1, FEN1, VCL, PSMC3, ATG4D, STAT5A, MPST, MAOB, CAMK2G, ATR, AKT1, IFNA8, TRAF6, UGT1A10, CHP2, GRIA3, ACSM2A, ACSS3, ELANE, GTF2I, CASP3, LEP, DGKA, CYP2C19, RFC2, CREB1, BMP8A, GZMB, ENDOG, WNT8B, DDOST, IL13RA1, GSK3B, AKT2, ACAP1, HMBS, MAPK1, PLXNA3, ALDH7A1, ACAA1, FLT3LG, KDELR1, PIK3CD, PLCE1, CACNA2D3, ACOX3, CD27, VTI1B, UGT1A7, ANAPC7, SELP, RPS6KA1, MT-ATP8, WNT7B, NFKBIA, ATP5F1D, GOT1, JAK2, HSPA5, IL10, CYP2A7, GCLC, PTPRB, FGF10, FLT3, KRAS, PIP5K1C, LAMB1, OR6C75, KCNMB3, INPP5K, EGLN3, PLD2, LSM1, RELA, TUBA1B, FGFR3, STAG3, DHRS9, CIITA, CD40, GSTM4, PQBP1, HMGCS1, GCDH, RPS6KA2, LDHAL6B, MYC, IL6, CYP2C8

Column: 12935_2022_2647_MOESM8_ESM.xlsx-Sheet1-Unnamed_33
Genes (123): SUGT1, IFNA10, ALDH1B1, GRB2, GSTK1, NRAS, CCND1, LCK, ACACB, CHP2, CP, BECN2, XPC, JAM2, BET1, ACTG1, CDKN2A, AICDA, CTNNB1, UGT1A8, E2F2, LAMB2, LHPP, MGAT4B, DPYS, CCL18, B4GALT6, PLA2G4E, DYNC1H1, CLDN17, PSMB5, PLCD3, CYP27A1, CACNA1G, CNOT6L, FLT3LG, CACNA1D, AGRN, PAK6, LDHA, KRAS, CPE, PIK3R5, ADCY3, ALDH6A1, HIP1, TRAF6, PLA2G1B, WNT8A, AOC1, FLNB, TAS2R40, GTF2H4, MAPK1, CHIA, CTLA4, ANAPC5, CD247, RPS6KA3, SYNJ1, UGT1A10, LIG1, RAC1, TARS1, POLD4, WNT5B, FCGR3B, WNT2, H4C16, GRIA2, SLC27A2, MAPK14, PLA2G2F, DLL4, CD74, DRD1, NEFL, RPL30, GSTM3, OR10AG1, MAOA, ACOX3, PCCA, FGFR1, TYRP1, PFKP, ITGB3, SESN3, NME1, ACSM5, CTSH, ATP5F1D, CNTF, WNT2B, RBMX, PLPP3, CYP2C8, CD59, MYL5, MAPK3, FLOT2, FGF11, ABCB7, NFKB1, PRKACA, LDHAL6A, ABL2, NGF, SPN, PTDSS2, COX6B1, IRF3, GDF5, PGR, IL4, VAV1, C8G, MCM2, ARRB2, KMT5C, NCK1, UGT1A6, IL1A

Column: 12935_2022_2647_MOESM8_ESM.xlsx-Sheet1-Unnamed_34
Genes (123): ALDH2, PRLR, KRAS, ANAPC2, DGAT1, CHEK2, TBPL1, INMT, TCF7L2, AP2A2, C8B, COL4A2, NPL, PIK3R5, C4B, DRD2, CCL17, HLA-DPB1, TYMP, SKP1, GPX5, CACNA1D, GMPPB, WNT11, SHC3, MAD1L1, CR2, TAT, ACACB, DARS1, AKT3, CYP2B6, CALML5, LIPC, PTPRC, ULK3, ITGB1, FGF12, RAET1L, CPS1, EXOSC6, NFKBIA, EDNRA, RPL36, MUTYH, CAMK2A, ABL1, HLA-DRB4, WNT8B, PLCD4, UGT2A3, PSENEN, SLC8A1, GSTM3, LSM4, LAMB3, EGF, ALDH7A1, CACNA2D2, IRS1, IL5, ATP5PD, PIK3CB, L2HGDH, UGT1A7, MAPK3, RUNX1, DCTN4, ABCA8, CTNNA2, ALG6, IKBKG, PRKX, TAS2R41, HSPA4, HLA-DQB1, MAP2K7, PGM2L1, MYC, ATIC, GRB2, AKT2, OTUD5, NRAS, NFKB1, FEN1, PIP5K1C, SERPINA5, GRIA1, PRF1, UBE2L3, SETD7, RAC1, CBR1, OLR1, YWHAB, ASAP2, RASGRP3, GRK7, SPTLC2, OR6C76, TUBA3C, TRAF3, ATP6V0D2, DNMT3L, AP1G1, DTYMK, GNAQ, GNAI1, PLA2G2F, ATG3, CLDN17, TNFRSF1A, UBE2QL1, NFATC4, PSME2, SLC25A17, VTI1A, ACSL1, MAPK8, XPA, MAPK12, WNT3

Column: 12935_2022_2647_MOESM8_ESM.xlsx-Sheet1-Unnamed_35
Genes (121): LAMC1, ITPKA, BDNF, P2RX7, MAN2A2, UGT1A8, GTF2H2, TUBB8, DPYD, FAS, HARS2, FGG, ARRB2, TAS2R39, TSNARE1, COX7A2L, PIK3CD, CTPS1, CNTFR, IL10, TDO2, GRK7, GAD2, PIK3R5, NME2, PIAS1, GABARAP, NFATC3, DYNC1I2, MIF, DGKI, CAPN2, ALDH3A1, FGF13, MAPK1, CHP2, NFAT5, CACNA1C, HLA-DQA1, MPV17, APPL1, IFNA21, DCLRE1C, PARD6B, LIG1, UGT1A6, RPS20, DLL3, GSTM2, TOLLIP, SOS1, OR6C70, ACAA1, BDKRB2, SPTLC1, EIF4E1B, CTSG, WNT2, GTF2H3, PIK3C3, ANAPC4, NRAS, CAMK2A, ALDH7A1, RASSF5, CCL20, APAF1, SGCD, CACNA1S, PRKX, TXNDC12, EGF, CYP2B6, UGP2, ATP6V0E1, COL4A4, HLA-DRB5, MYL2, MAPK3, SLC8A1, DNM3, SELPLG, AGL, CHRD, WNT10B, WNT2B, HLA-E, CAMK2B, SMAD2, PRKACB, PLA2G4B, FCGR2A, SHC3, C4A, NFKBIB, DAXX, HIBADH, MAPK8, MCM3, NTNG1, DRD3, NDUFA2, P4HA3, ACACA, SHC4, EIF4A3, LSM7, PSMB4, SGK1, UGT1A4, CDKN1A, PCYT2, MT-ATP6, PSTPIP1, TREX1, CPT2, PARP1, ABCA4, CD14, IFNA13, TRAF6

Column: 12935_2022_2647_MOESM8_ESM.xlsx-Sheet1-Unnamed_36
Genes (115): STX8, NAA80, MAN1A1, IFNA14, HLA-DRB4, ATP6V1C2, TUBA8, CDS1, UGT2A3, JAK1, IL1A, NSD3, NGFR, HLA-DQA2, EGFR, CR1, UGT1A5, BUB1, PIK3C2B, MAPK14, MAD2L1, PIPOX, RPS19, SOCS1, PLA2G2F, ARRB1, LSM8, AKT3, DVL1, PIK3R5, CXCL11, GALK2, STK11, PPP1R1A, CPT2, LAMA4, RPS6KB1, ITGB4, GNAI2, CBR3, PRKACG, H4C15, ABCC8, PRL, DKK2, HLA-DRB3, IL10, CDKN2A, SSBP1, ATP1B4, NFKBIA, CAMK2D, AKR1A1, SMPD3, SEMA6A, HLA-DRB1, MCM6, NDUFA3, PKLR, POLR1C, PRKCZ, POLA1, FHIT, CTSE, GRB2, CCL19, CD55, DGUOK, ATP5MC3, TAS2R14, TGFB2, CCL17, ITGB2, DRD1, CHP2, SEM1, HAAO, PSTK, ITGB3, TNNI3, AP2B1, UMPS, NFKB1, WNT3, MAPK3, SF3A3, DRD4, TCF7L2, OR5J2, MAGI1, PAK1, EGF, DAPK3, GPX1, SMURF1, ACAA1, CTNNB1, EARS2, LAMB4, UGT1A7, CTSL, LCLAT1, MAPK1, GSK3B, ALDH1B1, MAP2K6, WNT5A, FASLG, IKBKG, CSK, COX5B, RELA, DCTN1, GTF2H1, GSTM2

Column: 12935_2022_2647_MOESM8_ESM.xlsx-Sheet1-Unnamed_37
Genes (119): UGT2A3, TGFB1, KDSR, DAPK2, STX1B, RPS6KB2, AGPAT3, CDK7, GPAT3, SI, MAN2A1, POLR3C, CCL21, KRAS, DYNC1I1, SOCS1, DCTN4, GFUS, SH2B3, HLA-DPA1, ABCC10, RPS6KA1, NFKBIE, UGT1A4, MCM5, C6, PPP1CC, ENTPD8, ACTB, ARAF, HSD17B8, WNT5A, NFATC3, ARRB1, PSMC1, CHP2, UGT2B17, UCK2, LCP2, CNOT9, MAPK1, PNMT, RELA, KCNJ11, GUCY1B1, PRKX, RAC1, FLNC, OXCT2, IL18, AP2B1, LAMA5, DDX46, SLC9A1, CIRSR, TUBA4A, IFNA16, UGT1A6, NFKBIB, ITGB4, LAPTM4A, HLA-F, ITGB5, PRKAG3, MAPK12, WNT6, EHMT1, EIF4E2, PRKACA, DRD5, HLA-DQB1, TPO, STK4, CTNND1, FBP2, NDUFA1, FAR1, KYNU, SGCG, CACNA1F, GPX2, CPT1B, NRAS, PIK3C2G, GNRHR, STUB1, AKT1, FGF19, DRD1, HRAS, IKBKG, ATP5MC2, AKR1B1, CSNK2A1, HSPD1, GATM, NFKB1, CDH2, RRM2, DUSP1, OR52A1, PIK3R5, CRK, CYP2U1, INSR, HLA-DRA, GNAS, GNAI1, MYL10, RPS18, WNT11, CAMK2G, ITPKB, IFNA6, GZMB, TAB2, CREB5, CAMK2B, ATP6V1C2

Column: 12935_2022_2647_MOESM8_ESM.xlsx-Sheet1-Unnamed_38
Genes (116): DRD5, AKT1, APC, EGFR, DCT, EPOR, UBE2G2, NFKBIB, MYL5, CD8A, CALML3, AKT3, OR4M2, RELA, TNFRSF13B, PRF1, ALDH2, CACNA1C, AADAT, MAPK3, NFKBIA, ABCB10, FLNA, PLA2G2F, ANGPTL4, CALML5, ITGB6, UGT8, KLRK1, DUSP2, RELN, KRAS, LSM4, CDKN1A, PRKACA, GNAS, ATP5MC2, CYP2A13, YWHAB, HLA-DRB5, PLA2G1B, GNAI2, DAPK1, HRAS, PIK3CG, MT-ATP8, SETDB1, AKR1C2, FBXW11, MAPK14, UGT1A1, TJP1, TLR7, CSK, PRKACB, CRKL, PFKM, PPP1CA, DDX3X, ARAF, C5AR1, H2AB3, AP2A1, PRKAB2, CAMK2D, DRD2, VEGFA, MAPK1, ACOX1, AGPAT4, CCL23, CCND1, IFNE, NCK2, CCL20, TNNC1, CAPN2, LDHAL6A, TK1, TRHR, GM2A, CREB5, GPX3, EARS2, DAO, MGLL, NECTIN3, DLL1, PIP4K2A, PGM1, IFNG, RUNX1, STX17, RPS4X, ATP5MC1, NME3, AXIN1, MMUT, UGT2A1, KIR2DL5A, IFI30, ALDH1A1, LAMB1, CTNNB1, CAPN1, RBM25, PSMB7, ITGB3, NFAT5, HLA-E, LIG1, ITPK1, IKBKG, JAM2, ST6GAL1, POLE2

Column: 12935_2022_2647_MOESM8_ESM.xlsx-Sheet1-Unnamed_39
Genes (115): AXIN2, AKR1C1, PRPF40A, AQP2, OTC, UGT1A4, EEA1, IL6, CDIPT, TCF7, TGFB2, HLA-DPB1, LAMP1, PRKACG, CMAS, THBS1, TAF4B, SLC27A2, CCNA2, CCL22, B4GALT3, MAPK7, GNAQ, PIK3R5, MYL2, TNNI3, AADAT, VAV2, PIP4K2C, TLR8, CUL4A, SGCA, BTRC, PIK3C2A, FLNB, ASAH2, RAC1, MAPK12, RELA, LCMT1, TRHR, MAPK1, TPH2, ECI2, IL3RA, ABCD1, MAPK3, GAB2, PFKL, PLCG1, PKM, CSNK2A2, IL2, CAMK2G, WNT10B, TUBA1C, SRGAP3, CSF2RB, PRKAA2, GUCY1B1, LPL, STK36, PPP1CB, ITGB5, C5, IRS4, NRAS, IDH2, CTLA4, IL11, BBC3, CAMK4, CDKN2B, POLD1, MAPK8, PLA2G2D, IRS1, PXN, PSMC2, ZBP1, CCND1, CNOT1, LTA4H, ATP5MC1, CD8B, TK2, IFNA7, CDKN2A, PTEN, ITGB7, EP300, GPAT4, ATP5PB, TGFB1, IKBKE, CALML5, EPRS1, NMUR2, RETSAT, GNRH2, FCGR3A, PGS1, LFNG, TCIRG1, AKT2, CACNA2D2, WNT6, CYP3A7, OR51S1, FAS, POLR3G, MCCC2, NFKB1, ABCB9, GBE1

Column: 12935_2022_2647_MOESM8_ESM.xlsx-Sheet1-Unnamed_40
Genes (112): VEGFC, SETD2, MYC, CXCL12, STK36, CYP1A1, APAF1, TPO, PGM3, CBLB, GADD45A, UGT1A1, HLA-DQA1, GRK1, MYL2, UPP1, CPT1A, DECR2, VAV2, RPS4Y1, GRB2, IFNA8, ATP5F1E, HLA-DRB1, WNT5B, UGT1A9, HLA-DRB4, PDE3B, PRODH2, PLA2G12A, L1CAM, MARCKSL1, GUCY1A1, EDNRB, NFKBIA, CNOT10, DKK4, VAPA, ALG5, POLD2, UBE2G1, GNAS, ATP5PD, NFKB1, ALDH9A1, SGCB, CTSO, JAG1, PIK3R3, OR4N2, ATP6V0E2, PRKACA, ATP5PB, UGT2B15, CACNA1S, PTGES, FARS2, GNRH1, MYH9, RAC1, LYPLA1, FGF20, CXCL10, PSMB6, CUL4B, BCAT1, ACOT12, PIK3R1, ABCA13, PLCG2, ITGAV, MCM7, THOC3, CACNA1F, BDKRB1, EGF, TRAF2, TGFB1, IL3, FASLG, RDH12, CD40LG, CAPN1, SSTR2, ACMSD, CSF2, CSF2RA, LDHC, PTEN, ITPR1, ITGB6, POLR3F, PKLR, PRKAB1, ACTB, DYNC2LI1, CCL19, PRKACB, CD247, IKBKG, MAPK3, RAPGEF3, GPX4, UGT1A3, YWHAB, PPP2CB, EP300, ECI1, POLR3D, EPAS1, LPL, AKT2

Column: 12935_2022_2647_MOESM8_ESM.xlsx-Sheet1-Unnamed_41
Genes (113): GUCA1B, CYP3A7, G6PC2, TGFB2, CDKN2A, CSF1R, FABP1, NFKBIB, B4GALT2, LAMC2, SSTR3, ITGB7, GPX5, PLA2G1B, ROCK2, ITGB4, UBE2I, EXOSC7, RIPK3, GAPDH, PRKAA1, MYC, ARPC5L, CDH1, PTK2B, AKT3, GPX1, CASP8, AUH, ARHGDIA, PRKAA2, AP2A1, PIP4K2C, ITPR2, MAML3, SCP2, IL23R, NCK2, HLA-DRB4, NFAT5, ATP6V1H, CYP1B1, ATP5F1E, MAPK8, ABCA9, CCR10, BDNF, COX4I1, PLD1, APAF1, SETDB2, PIK3R3, POLE, PRUNE1, ERCC8, UGT1A3, FZD10, PRKACB, ACSL3, CCL16, ARAF, INSR, PPP2CA, MYL5, PHKB, PSMB8, MYL10, TAS2R38, GGA2, BUB1, PRKG1, HRAS, RPS5, GNPDA1, HLA-DRB3, COX5A, UGT2A1, KRAS, BCL2, SNU13, TCF7L1, MAPK1, PRKACG, SOS1, CLDN18, TH, C4BPB, FOXO3, HLA-DRA, GZMB, HLA-DPA1, GSTM5, TNFRSF10B, AREG, IDH1, PIK3R2, CFL2, LRAT, ITGB1, PCK2, CARD9, INSRR, OAT, AGTR1, IFNA10, RPS6KA1, RELA, HLA-DQA2, CALML3, GLI1, MYLK, ALDH3A2, EGFR

Column: 12935_2022_2647_MOESM8_ESM.xlsx-Sheet1-Unnamed_42
Genes (108): CD40, STS, CSF2, CAD, PKM, DAG1, HLA-DRB1, IFNB1, PRPF40B, LSM3, PRKACG, HLA-DRB4, MADCAM1, CYP3A43, RDH11, PPP2R1A, DGKQ, IFNA13, ACSL4, PRKG2, COX5A, ADPRM, KRAS, HACL1, CKM, VEGFB, VCL, WNT5B, NFKBIA, HLA-DQB1, LAMC2, UGT1A3, MYH11, PIK3R5, NDUFA2, C4BPA, ARHGAP5, TCF7, TICAM1, CCNH, OR52R1, CSF3, EGFR, PDGFA, SMURF1, DHH, PLOD3, PLA2G2D, ARHGDIB, HDAC1, GNAS, ABCB5, ATP6V1E2, ATP1A1, CD4, ENDOD1, MYC, ENO3, RPL22L1, NRAS, GPX1, MYH10, PHKA2, UGT1A10, CSNK2B, PRKAA1, CPT1A, FCGR2B, CTSV, FOXO3, CFL1, OPLAH, SSTR1, CHEK1, MAPK1, CDK4, MYL5, CDC23, SOCS1, BCAT2, SOS1, GMPPA, TGFBR2, FAH, GANC, MGAT5B, CAMK2A, CPT1C, ADCY4, NFATC2, MAPK8, TUBB1, MAP3K14, RAB5A, TAB2, ARPC5L, TGFB1, STAT5B, ITGAV, SMO, PSMA6, TGFB2, MINPP1, RUNX1T1, PNPLA3, UBA7, DDB2, GNB1

Column: 12935_2022_2647_MOESM8_ESM.xlsx-Sheet1-Unnamed_43
Genes (109): HSD17B10, CD55, PAK5, CALM3, ECSIT, SOS1, STRADA, BCKDHA, TGFB1, CDIPT, HRAS, MAPK14, CACNA2D2, PCK2, CHUK, GTSE1, CYP4A22, MAPK1, PSMA7, CCL21, CTNNA2, DYNC1LI1, CES1, ID3, UGT1A5, HLA-DRA, GNAI1, GTF2H4, SYMPK, ACY1, PLD1, CSF1R, GSTK1, NSD1, RPL26L1, BCL2, PLD2, CAMK2B, TNNC1, GNAS, UGT1A8, SOX17, ARHGEF4, CMPK2, TGFBR1, TP53, C4B, HDAC2, RELA, HCLS1, FZD5, APAF1, CAMK2A, CIITA, GNAI3, PCK1, DIS3, NFKBIE, IL33, PIAS1, APC, PHKA1, GSTM5, GUCA1A, IRF3, ABCG5, HLA-DPB1, ENO2, UGT2A1, ITGB1, WEE2, PLPP1, PRLR, AP3M1, G6PC1, TCIRG1, CBL, PIP5K1C, UBA1, LSM2, FBXO5, GPI, VEGFA, NFATC1, SH3GLB1, CDS2, HLA-DRB5, MAPKAPK3, NRAS, UBE2H, SOCS3, ITGAV, MAPK3, PDE3A, PTPRZ1, IL4, BCAR1, H4C14, PIK3CG, IPPK, TAS2R20, PRKACA, GCLM, GRB2, ACTG1, PDGFC, ALG9, NDUFA3, PDE4B

Column: 12935_2022_2647_MOESM8_ESM.xlsx-Sheet1-Unnamed_44
Genes (110): CDKN2A, OR51F2, CNTN1, TPM4, ATP6V1D, SGO1, SRD5A2, NCSTN, ABCG8, ITGB1, SAT2, PRKG2, TNFRSF13C, PLA2G1B, IL5, POLR1E, GMPPB, WNT16, SHC3, HLA-DRB3, UGT1A10, ITGB5, APH1A, PIK3CA, TNF, GNAI3, TCF7L2, UGP2, RAB5C, TGFB3, CCND1, MAPK3, H2BC3, STAT5A, CYP2A6, TP53, CACNA1S, KRAS, PIPOX, RPS6, ITPR1, LAMB2, GPX2, CCL23, RELA, ATP6V0D2, CACNA2D4, NDUFA1, SIAH1, SRSF8, FH, UQCRHL, SOCS3, FABP4, GLI1, PRKACB, CTSC, HLA-DRB5, SLC25A6, TAS2R50, PRL, ARAF, IKBKG, MOGS, UNC5A, PLA2G12A, GTF2H3, CDC42, PGAM4, PYCARD, C4A, ENO3, IFNA14, CSNK2A1, MET, INPP4B, E2F3, GGT6, UGT1A7, UGT1A9, MAPK1, MCCC1, PRKX, PLCB2, IFIH1, MAPK12, HLA-DQA1, EZR, GNA15, PDGFB, BCL2L1, CD3D, PSMB1, CAMK2D, UBE2J2, PIK3R3, PIK3R5, PEX1, CTNNB1, LAMA2, VPS4A, PLPP2, TGFBR2, IRS4, SMAD5, DGKQ, MYL10, LCK, FGF9, MCM2

Column: 12935_2022_2647_MOESM8_ESM.xlsx-Sheet1-Unnamed_45
Genes (101): PAK6, GNAI2, ARNT, PLD2, GSTA1, MAPK14, CAMK2B, TIAM1, CCNA1, IL22RA2, CLDN16, ACTC1, LAMB4, IL13RA1, STK11, OR13H1, H2AX, DTX4, TAS2R45, UQCRHL, SRD5A1, PIK3R5, PIK3CB, CSF1, IL18, IL10, SF3A2, HRAS, VEGFA, GPX3, ADH7, PRPH2, IFNA16, SEC61A2, GNA11, COX7B2, CD3E, LAMB2, PIK3R1, PSMA8, ALDH9A1, SUFU, RBX1, NAT2, UGT1A8, NLGN2, KRAS, DUSP7, DGKB, IKBKG, CCND1, TCF7L1, FOXO1, RAC1, GBA1, PTTG1, POLR3GL, FGF8, RPLP2, ACTB, EP300, FUT8, VEGFC, MAPK1, ENO2, ITGB6, UQCRQ, HLA-DQA2, PDE3B, IGSF5, BDKRB2, SOS2, NT5C1A, CDKN1B, MAP3K14, ARHGEF2, VEGFD, SKP1, E2F2, AGPAT1, IFNA5, PIK3CA, ARFGAP3, GNAO1, CPT1C, NUDT12, CSF2RB, CTNND1, PGM1, ATP4B, CSNK2A2, CYP2A7, MYL10, KCNMB2, FOXO3, ANPEP, C5AR1, DNAI1, CDS2, PKP2, PRKCB

Column: 12935_2022_2647_MOESM8_ESM.xlsx-Sheet1-Unnamed_46
Genes (96): TUBA3D, ADCY8, ARPC1A, HLA-F, MFNG, MAPK12, GPX4, VDAC1, PIK3CB, ATP1A3, CDKN1A, ITPR2, FST, ASH1L, SPP1, ATP6V1D, CSF1, PTPN11, HLA-DRB3, CYP3A43, CAMK2G, DGKG, CTNNA1, AP3D1, UGT1A7, NFATC4, PRKACA, CLDN23, MAPK8, PIK3R3, CALML3, UTS2R, IL6, FARP2, APAF1, PDGFRA, ACTG1, ABCD4, TAS2R8, ARAF, SLC25A5, RAF1, IL1B, SMNDC1, PIK3CD, CCL22, CFH, TNFRSF10A, UGT2B10, UGT1A6, FGF7, PIK3R5, VEGFB, DGKB, RPL22, POLR3A, ATP5F1D, OR9K2, ITGB7, ATP6V1A, IFNA4, ALDH3A2, HLA-DQB1, DDIT4, SOS1, TRAF6, FABP2, RELA, MGAT1, ITPR1, ATP6V0E1, H2AZ1, AGPAT2, PRKX, PIK3CA, TPR, DNM2, GGT7, KIR2DL5A, BIRC2, IKBKG, CNOT6, PDE4A, ADH6, CD82, RND1, PAK1, TGFBR1, CSH1, CYP4A22, PIK3R2, PPP3CB, PPARA, BMP4, HBEGF, CDC27

Column: 12935_2022_2647_MOESM8_ESM.xlsx-Sheet1-Unnamed_47
Genes (96): HLA-DRB1, PLCB1, UGT2B7, TP53, VEGFC, BCL2, HSPA8, PRLR, MAPK1, TAS2R46, KLRC3, YES1, FBXW11, CKMT1B, CACNA2D4, MYC, TGFBR2, CYP7B1, GNAI1, GSTA1, PIK3CB, LDHB, EGF, PRKACG, H2BC5, DUSP5, PYDC1, CALML5, NUDT2, ITGAV, HRAS, CEL, IKBKG, FAS, FGF6, DGKA, HLA-E, GSTO2, MAPK14, CD164, PIK3CA, CAMK2D, BCL2L1, ITPR2, GNG13, NCK2, CDH2, SUFU, EZR, IL3RA, BDKRB1, PRKACB, TRAF2, PLCG1, ATP4A, CSNK1A1, COL11A1, DHRS4, CD3G, DCTD, APAF1, ABCD3, CDC27, RELA, RBPJL, DGKG, GSTA2, CAMK2A, HSPA6, PTEN, KRAS, CCND1, TLR4, PIK3CD, IRS2, BCAS2, IFNA2, CSNK2B, PLA2G1B, CDC25B, ADAR, DCT, ATP5F1A, ATP6V1C2, NRXN3, TNNC1, PITX2, VDAC2, CFB, RPL23A, TGFB2, PCK1, CYP4F3, CALM3, PRKCA, LAMB3

Column: 12935_2022_2647_MOESM8_ESM.xlsx-Sheet1-Unnamed_48
Genes (97): POLR2B, TGFB1, LAMC3, PPP3CA, CHRM1, PIK3CB, ALDH3A1, PEX11B, HLA-DRB4, TRAF6, ARF6, RIGI, PLCG2, PTK2B, FGF23, CD40LG, IL3, PIK3R3, HLA-DRA, IFNGR2, FADD, UBE2L3, IFITM1, CPB2, PLPP3, CAMK2G, GJD2, MAPK1, CDK2, CDK6, BMP2, MAGI3, LSM2, STAT5B, UGT1A6, CXCL12, VPS36, TGFBR1, TAS2R7, CSF3R, SLC25A4, GAPDH, ATP1A2, PLA2G4E, TGFBR2, TNFRSF10D, ITGB1, GPAT2, ALCAM, LAMC1, UGT2B4, DUSP6, SORT1, CALM3, GGT5, GMPR2, RAF1, TCF7L2, AXIN1, CDKN1B, PRKX, HRAS, VDAC1, ADCY9, CYP1A1, MAPK12, APC, CBLC, CTNNA3, GNA12, BDKRB2, UGT1A9, CAMK2B, G6PC2, VEGFB, MYBPC3, ATP5F1A, PYCR3, DGKI, ADAM10, CDC25C, SCP2, PRL, NFATC3, TUBB6, C2, TCF7L1, PPP2R1B, RPL18, FASLG, ATP6V1H, PRKAB2, ALDH1A3, CCNA1, MET, FGF5, NCBP2

Column: 12935_2022_2647_MOESM8_ESM.xlsx-Sheet1-Unnamed_49
Genes (96): CAMK2D, ATF6, CCND1, CD59, PTPRM, LAMA3, NFATC4, UCK1, TPM3, DGKA, IL4, MAOB, GNAI2, ARPC5L, RBX1, COL1A1, LTC4S, GNAI3, NFATC3, CSNK1E, ITGA10, CALML3, MSH2, GAA, PARD6B, GLI2, PLCE1, TPM4, PRPF8, ATP6V1E1, PIK3CD, SLIT1, CDC25A, MAVS, H3-3B, PLCB2, SELE, ALDH3B1, RPL18A, TAS2R13, FGF18, DUSP3, BMP2, HSP90AA1, MAP3K2, UQCRB, NFKB1, NPBWR2, TCF7L1, PLCG1, ARAF, ATP5PF, PPARA, PRKCB, TGFB3, CD4, TNFRSF14, PRKAB1, IFNA1, RELA, PPP1R12B, HGSNAT, TGFBR2, VDAC3, CD46, LAMC1, PRKACG, UGT1A5, PLCZ1, LCP2, PIK3CG, DCP2, EP300, PDE6C, TRAF6, PEX19, POLR2A, COL11A2, NGF, VDAC2, LIPF, CHEK1, PIAS4, WAS, GNA13, CSNK1D, NHLRC1, G6PD, NCK1, AKR1D1, CDK4, CSF2, TJP1, PRPH, CYP1A2, GAMT
